Paper: PMC10875177
Gene lists read by software from the paper's tables and supplementary files (Rummagene). Names were converted to human gene symbols, whatever the organism studied; row order is not kept.

Column: dmso-17-795.nxml-Table_4-Gene
Genes (14): RFX6, PAX4, SLC19A2, KLF11, GATA6, GATA4, PDX1, WFS1, EIF2AK3, HNF1A, HNF4A, KCNJ11, GLIS3, CEL
